Paper: PMC12614104
Source: Rummagene, which extracts columns of genes from supplementary tables. Genes are given as human symbols even where the study used another organism, and not in the table's order.

Column: peerj-13-20270-s004.pdf-0-Unnamed_0
Genes (51): IL4 IL1A MMP12 TSLP LIF IL5 IL13 TNFSF13 CCL3 SERPINB4 IL1B IL23A TNFSF10 IFNL3 NTF4 CXCL8 IL11 TGFB2 IL12B IFNG GH1 IL15 CXCL13 CSF1 IL6 FGF2 TGFA BMP10 TREM1 TNFSF14 IL3 MICA TNFRSF13B CXCL1 CXCL9 NECTIN4 IGFBP4 THPO IL2 IL10 IL25 IL33 VEGFA TNFSF11 TNF MMP13 CXCL11 KIT PTX3 CX3CL1 GZMA

Column: peerj-13-20270-s004.pdf-1-MIA
Genes (58): S100A12 IGFBP1 MPO TGFB1 ERBB2 SDC1 PLAUR PF4 ICAM1 EGF MMP3 FCER2 FLT1 MMP9 OSM VCAM1 REG3A TNFSF13B A2M TNFRSF10B ALDH1A1 PROC CHI3L1 MIF PDGFD THBS2 CCL4 PDGFA CXCL10 VWF MUC1 CCL26 KITLG CXCL5 TIMP1 MMP2 MMP8 SFTPD S100A9 SELL NPHS1 TNFRSF17 TFF3 CEACAM1 PRL ANGPT2 MB CXCL12 THBD B2M MMP7 FASLG PCSK9 RETN MBL2 LEP PECAM1 MUC16

Column: peerj-13-20270-s004.pdf-2-SELP
Genes (59): ANGPTL3 CD274 CCL5 CCL11 CCL24 CD40LG CD163 GZMB CD14 IL36B MADCAM1 ANGPT1 AMBP AOC3 MCAM LCN2 CCL22 CCL19 DKK1 SPP1 LUM CCL14 PLAU BDNF C9 ADAMTS13 IL4R IL18 CFP SERPINC1 IL6R SERPINA10 PROS1 CCL23 CLEC11A CNTN1 CFD LRG1 CCL2 CXCL6 LGALS3 COL1A1 C2 CSF1R LGALS3BP HGF C5 CXCL2 LBP IL7 KLK6 DPP4 AHSG IL1RN IGFBP2 LGALS9 GPNMB SERPINA4 CCL18

Column: peerj-13-20270-s004.pdf-3-GDF15
Genes (10): FLT3LG FSTL3 F3 ENPP2 WFDC2 ERBB3 FABP4 FURIN ESM1 FAP

Column: peerj-13-20270-s016.xlsx-Sheet1-Unnamed_5
Genes (60): DGKD ITGB3 ITGB1 IL1RN THRB CRCP CD3D ITGB2 RORC MAML1 CEBPA COX7B ANAPC16 CCL4L2 YWHAE FBXW11 PYGB BLK TCF7L2 TRADD CD40 CRTC2 PRKCE CXCL8 FLT3 L3MBTL3 CSF1R NCKAP1 UBE2D4 ATP6V1A EGR1 SRC MAP2K1 TNF IL10 LYN ARPC1A NOTCH2 RAB1A APP ROCK1 SPI1 RPL4 HSPA8 BECN1 CDKN1C CD86 CIITA CHD8 ZFYVE9 ITGAM CDKN1A CCNT2 FLT1 RB1 DDX3X ATF2 FGF2 HDAC4 PTEN
